Paper: PMC4907103
Gene lists read by software from the paper's tables and supplementary files (Rummagene). Names were converted to human gene symbols, whatever the organism studied; row order is not kept.

Column: ol-12-01-0473.nxml--Gene
Caption: genes between the 561 overlapping differentially methylated genes and the 242 DEGs were identified (**Table II**)  Overlapping genes between the 561 overlapping differentially methylated genes in GSE46306 and 242 differentially expressed genes in GSE55940DPP4EDN3FGF14TAC1WNT16
Genes (5): FGF14 EDN3 TAC1 WNT16 DPP4
